Paper: PMC2874242
Source: Rummagene, which extracts columns of genes from supplementary tables. Genes are given as human symbols even where the study used another organism, and not in the table's order.

Column: v1.xml--Gene_name
Genes (5): CCL4L1, KLRK1, KLRF1, NKG7, CX3CR1

Column: v1.xml-Table_2-Gene
Genes (9): THBS4, CCR7, LGMN, LAG3, PNOC, IL1R2, IL1R1, CTLA4, IL10
